Gene lists read by software from the paper's tables and supplementary files (Rummagene). Names were converted to human gene symbols, whatever the organism studied; row order is not kept.

Genes (39): NYNRIN, PANX1, CRIM1, PPARG, APOL3, TM4SF1, IL1RN, MAFB, PPP1R3B, CHEK2, PNPLA3, HSD17B13, NEDD4L, AKNA, GPAM, EFHD1, APOH, GPT, TM6SF2, MERTK, RORA, SLC30A10, MTARC1, SERPINA1, MLXIP, SHROOM3, SLC2A2, TRIM5, KLF10, CASP8, ERLIN1, PCCB, CD276, ITCH, ABCB4, ANPEP, ABCB11, FADS2, EPHA2
Column: 41598_2025_91221_MOESM1_ESM.xlsx-2-Unnamed_1

Paper: PMC11862249
